Paper: PMC11147768
Gene lists read by software from the paper's tables and supplementary files (Rummagene). Names were converted to human gene symbols, whatever the organism studied; row order is not kept.

Column: 41375_2024_2261_MOESM1_ESM.xlsx-Frequencies-Unnamed_3
Genes (106): ABI1, ABI2, ACACA, ACTN2, ACTN4, AFF1, AFF3, AFF4, AHCYL2, AKAP13, ARHGAP26, ARHGAP32, ARHGEF12, ARHGEF17, ASXL2, BCAS4, BCS1L, BTBD18, BTK, C2CD3, CASP8AP2, CBL, CENPK, CEP170B, CIP2A, CLIP2, CLTA, CLTC, CREBBP, CT45A2, DAB2IP, DCP1A, DCP1B, DCPS, EDC4, ELL, ENAH, EP300, EPS15, FAM13A, FLNA, FNBP1, FOXO3, FOXO4, FRYL, GAS7, GIGYF2, GIMAP8, GMPS, GPHN, ITPR2, ITSN1, KIF2A, KMT2A, KNL1, LAMC3, LASP1, LPP, MAML1, MAML2, MAPRE1, MATR3, ME2, MLLT10, MLLT11, MLLT3, MLLT6, MON2, MRTFA, MYH11, MYO1F, NCKIPSD, NEB, NEBL, NRIP3, NUTM2A, PARD3, PDS5A, PFDN4, PICALM, PRPF19, PRRC1, RABGAP1, RANBP3, RUNDC3B, SARNP, SEPTIN14, SEPTIN6, SH3GL1, SMAP1, SNX9, SORBS2, STK4, TCF12, TET1, TFE3, TNRC18, TNS3, TOP3A, USO1, USP10, USP2, USP8, VAV1, ZC3H7B, ZFYVE19
